Paper: PMC6594254
Source: Rummagene, which extracts columns of genes from supplementary tables. Genes are given as human symbols even where the study used another organism, and not in the table's order.

Column: JHE2019-4373760.nxml--Unnamed_0
Caption: **Table 3**  Statistical properties of the graph of miRNA patternsD1C1D2C2D3C3D4C4D5C5
Genes (7): C5, C2, C4A, DIO3, MAB21L3, C3, DIO2
